Gene lists read by software from the paper's tables and supplementary files (Rummagene). Names were converted to human gene symbols, whatever the organism studied; row order is not kept.

Genes (7): CDH5, ICAM1, SETD2, GAPDH, MMP9, MMP2, PTGS2
Column: BMRI2020-9485398.nxml--Gene
Caption: Sangon Biological Engineering Technology and Services (Shanghai, China). The primer sequences are listed in **Table 1**  The primer sequences for the qPCRs in Materials and MethodsVEGF-AICAM-1VCAM-1VE-cadherinTGF1FGFCOX-2HIF-1αMMP-2MMP-9GAPDH

Paper: PMC7463408
